Gene lists read by software from the paper's tables and supplementary files (Rummagene). Names were converted to human gene symbols, whatever the organism studied; row order is not kept.

Genes (24): AKT2, AKT1, PCK2, ELOVL6, LPL, DGAT2, PCK1, DGAT1, ACACA, PPARG, IRS1, INSR, PIK3CA, LIPE, SREBF1, IRS2, FASN, ADIPOQ, GPAM, MGLL, SCD, THRSP, PNPLA2, SLC2A4
Column: fvets-11-1468779.nxml-Table_3-Gene

Paper: PMC11774932
